Paper: PMC6310139
Gene lists read by software from the paper's tables and supplementary files (Rummagene). Names were converted to human gene symbols, whatever the organism studied; row order is not kept.

Column: v1.xml-Table_1-SYMBOL
Genes (22): FRMD6 CLEC2B LAMC2 CORO1C KRT34 DNER IL6 CCL20 TENT5A CD44 HMOX1 IL1B CXCL8 IL24 IGFBP3 ADM MGLL ENTPD7 BDKRB1 GDF15 CXCL2 DCUN1D3

Column: v1.xml-Table_1-SYMBOL_1
Genes (21): NLRP3 PRNP RGS4 MT1X PLAT SAA1 SERPINE2 MT1A TP53BP2 PTGS2 SERPINE1 SERTAD4 SQSTM1 MT2A PTPRR TMEM45A SP140 THBS1 SAMD9 PI3 SLIT2
